Paper: PMC11094020
Source: Rummagene, which extracts columns of genes from supplementary tables. Genes are given as human symbols even where the study used another organism, and not in the table's order.

Column: 41598_2024_61684_MOESM1_ESM.pdf-1-Unnamed_0; 41598_2024_61684_MOESM1_ESM.pdf-2-Unnamed_0
Genes (25): GJA5, RAET1E, MNDA, ZBED8, CDH5, SIGLEC1, P2RY13, C5, FOSB, RTN1, PLA2G2A, FMO1, CCL14, OMD, VSIG4, GGTA1, CCR2, AIF1, ADORA3, TLR7, PLD4, F13A1, ADH1C, LST1, MS4A6A
